Paper: PMC11696760
Gene lists read by software from the paper's tables and supplementary files (Rummagene). Names were converted to human gene symbols, whatever the organism studied; row order is not kept.

Column: 41598_2024_83337_MOESM2_ESM.xlsx-SamplesViewReportforPunitSaraon-Unnamed_5
Genes (1079): ATP5IF1, SNRNP27, KLC1, FLII, ATP5F1D, PSMA6, FAM3C, HNRNPUL1, RPS20, DIDO1, SRSF6, MRTO4, EXOSC4, RIOK1, FOCAD, ATP1A1, SNRPN, DCAF13, CDC40, TRA2A, RPS18, RUVBL2, PUF60, HP1BP3, PPWD1, TOMM5, CTR9, EIF3B, SSRP1, SRPK1, IMPDH2, KARS1, NSF, PSMC2, MYBBP1A, ERGIC1, DDX50, ALYREF, PRP4K, TUBB4B, NUP88, RAB2A, RPL12, XRCC5, EEF1G, DHX38, CCDC12, LSM7, PABPN1, SLC25A1, CAD, CSE1L, TMPO, CTTN, KRT10, HMGN2, RPL22L1, UTP4, UTP14A, RPS8, GRWD1, RPS9, PTBP1, TUBB3, MFAP1, DDX47, THOC5, NAT10, CSNK2A2, UQCRC1, PDS5A, RBBP6, RBBP4, RBM25, RPL37A, KRT8, SERPINH1, ACSL3, REXO4, GLYR1, RPL7L1, CWF19L2, LSM4, SMARCE1, HSPA9, DDX3X, HACD3, SLC7A5, UBR4, BZW1, HABP4, TRIM28, CUX1, RPL18, RPL21, ASPH, SMC1A, LSM2, NPM3, SDHA, CCDC137, GIGYF2, SLC4A1AP, U2SURP, RPL15, MTMR1, MVP, GTF3C1, PHC2, SAP18, ZC3H18, SNW1, PSMD11, SUB1, EIF4A3, HMGA2, CWC15, PCF11, DHX35, CEP170, SRSF9, RPS23, RPL36A, TCOF1, HAT1, AHNAK2, TARDBP, RPL3, ZC3HAV1, WDR3, COX20, FUBP3, EXOSC6, DCTN1, CAPZA2, PLGRKT, RER1, PSMC1, ARL6IP5, MRPS34, EED, ARGLU1, EMC7, FAM32A, DDX21, BOP1, ATP5PB, HSP90B1, SON, TIMM50, RPLP2, LDHB, TACC3, MDC1, UTP15, ERBIN, BRIX1, SURF4, NKAP, ATP5PF, AKAP9, MRPL16, PSMD3, ESYT2, ZC3H13, RPS19BP1, RPL23, SMC4, KRI1, MAGEA4, NPM1, RRP1B, ECD, RPS3A, POR, GTF2I, CHCHD3, RBM42, ADRM1, TRIP12, COPB1, PHF3, SAFB, DDB1, MTA1, MACF1, MRPS21, NDUFS3, MRPS27, GNE, IGLL5, CAMSAP2, DDX56, YWHAQ, LMAN1, WTAP, SF3A1, NOP58, ENO1, PTCD3, DDX27, CYB5B, FUS, EIF3C, RPL23A, HSPA1B, PPIL4, SF3B4, H1-4, DDX18, MYL6, NT5E, CDC20, CCT7, PES1, RPL11, HNRNPR, UTP20, RPL7, WNK1, SUPT16H, PPP1R12A, MRPS22, COX6C, PSMB1, ELOA, EEF1A2, LSM5, UBE3A, NOP10, NDUFS7, KRT18, MYO1C, CDC5L, EBNA1BP2, TPX2, HSPE1, COX5A, NOL11, RFC5, LAS1L, GNB2, RPL34, NDUFB9, LMNA, MTO1, HMGA1, PRPF38A, EIF4A1, TSR1, PRPF3, PWP1, H1-10, SPCS2, ISY1, DDX39B, THOC3, RPF2, PPIG, DDX52, PGAM5, MKI67, EIF3D, ACTR3, ALKBH5, SRSF5, PSME2, HNRNPA1, ILK, CPSF2, IK, PPP2R1A, H2AX, RPSA, SNRPD3, CDKN2A, LUC7L2, SNRPA1, ACIN1, TOMM40, SMCHD1, RPS21, PDIA3, KIF2A, FRG1, YBX1, RPL5, RAB3GAP1, SNRPF, AP2M1, PRPF40A, MYO5A, UQCRB, RBBP7, PLOD3, TMEM43, ATP5F1A, RPS25, RPS16, RPL36, HPX, DDX42, PTRH2, PPIA, XRN2, PSIP1, DYNLL1, DARS1, POLR2E, RPL27A, RPS4X, SUPT5H, GRN, EPB41L2, THOC6, SPATS2L, ESF1, TMCO1, H4C1, COX7A2, PNO1, HERC2, NMNAT1, PSMB3, PSMD10, RRP9, CBX5, KRT9, AFDN, GNL3L, PSMD7, PCBP2, MRPS28, RPL13, DYNC1LI2, H2AZ1, RRP12, NOP2, RALY, TUBB, C1orf35, TUBB6, RPL8, PDCD6, NKTR, MYOF, CBX1, UTP6, FXR2, RPL29, DEK, DHX9, PRPF8, PSMA4, ATP5F1C, CKAP5, RBM14, NOL7, PSMA5, ADNP, MBD3, ERH, CHD3, MAP4, NUMA1, AP3B1, RPLP1, SSR4, DHX30, CD59, IQGAP1, TFIP11, CKAP4, SFSWAP, SCD, TBL2, PRDX1, ABCF1, HNRNPL, MRPL15, RBMX, C3, RRP15, DNAJA2, MRPS14, MTCL2, CCT2, MRPS35, RPL35A, CANX, CBX3, BCAP31, SYF2, PRKAR2A, SREK1, KRT2, MYH9, SNRNP200, PSMB4, VDAC3, RPS6, VDAC2, ALDH16A1, DNMT1, MED1, DNAJC10, AVEN, LARP1, RPL35, MTA2, INTS13, RPL14, SYNCRIP, MPHOSPH10, GAPDH, POLR2B, H1-5, MAK16, NUFIP2, MT-CO2, YWHAB, EDC3, KPNA3, XRCC6, HSPH1, SLU7, KPNB1, ATRX, PRMT5, RPS28, KIF4A, NAPA, THRAP3, LBR, MRPS7, IARS1, SAMM50, BAZ1B, MARK3, MTA3, DDX54, PSMA7, ADAR, ITGA3, AP3D1, NDUFA13, RAB1B, AHNAK, AIMP1, RAB35, SLC25A13, DDX10, EMC1, NGDN, PLOD1, SF3B2, H1-2, COPA, NDUFA10, HJURP, ANKRD11, LSM3, PYCR2, LMNB1, TMA7, MARS1, RRP1, H2BC5, GPATCH1, TOP2A, WDR81, ATP13A1, GNL2, RPL32, CHERP, WDR74, KPNA2, MTDH, HLA-C, ITGB1, DYNLRB1, HADHA, RPF1, THOC2, TCP1, ATP5ME, TFAM, UBTF, MCM7, SRSF11, ATP2A2, COPG1, PSMD8, DYNC1I2, TUFM, NUDC, DHX40, DNAJB11, TMED10, DDX55, EIF3E, PHF5A, CRNKL1, SVIL, PAK1IP1, CAAP1, SERBP1, SLC25A11, HSP90AA1, NOLC1, RPL9, CDK5RAP2, RAB7A, AFG3L2, MATR3, MTCH2, ACTR1A, FLNC, HMGB1, RTN4, DUS4L-BCAP29, CCT5, DECR1, USP10, RPL38, RAN, DHX15, VAPA, IGF2BP1, RPL17, PRPF38B, IGF2BP2, HNRNPH1, HSPD1, RECQL, RNGTT, SIN3A, SLC3A2, CCT8, C1QBP, NCBP2, PSMD13, PPIL1, HMGN4, COX5B, DDX6, TACC2, NOL10, HDLBP, HDAC2, CBX8, UQCRC2, GSN, RPS24, RBMX2, RPS2, CDK11B, BOD1L1, NSRP1, LRRC59, FBL, LRRFIP2, PSMB5, DYNC2I2, RPS26, CNN3, CRYBG3, SNX27, WDR43, RPA3, SFXN1, SRRM1, DDX23, ARHGEF2, RBM15, PSMC3, NOL6, RPL18A, MRPL47, PLEC, RARS1, SRSF7, MSH6, SNRPD2, RPL6, ARHGEF1, TOP2B, SDHB, PCMT1, CCDC9, PNISR, AATF, NOP16, CACYBP, ATG5, DYNC1H1, PCNA, RUVBL1, PARP4, LGALS1, PABPC1, ATP5PO, RRP36, CPSF4, SRPK2, HSPA8, AHCTF1, RPL22, PSMA3, COX6B1, EIF3L, RANBP2, IMMT, NIFK, DNAJC13, TUBB2B, PSMB9, CALU, SMARCA5, UBAP2L, TOP1, SLC25A3, RPS11, EIF3A, RPL19, COLGALT1, DAP3, IMP3, MTREX, G3BP2, PPP1CB, PHGDH, ACTR2, TBL3, SRRM2, NOM1, ILF3, DDX17, ATP5MF-PTCD1, PPAN, MRPS26, PPHLN1, EIF2AK2, HOXB4, RCN2, POLR2A, MAGOHB, TCERG1, SART1, CD9, ATP5F1B, BMS1, DKC1, PSMB7, MCM5, EIF5B, NDUFV1, WBP11, RPL26, PSMD12, CD2BP2, RPS27, FARSA, ARCN1, VIM, CYC1, HNRNPA0, C4A, SMARCC2, DDX51, MRPS12, SNRNP70, DDOST, HNRNPF, KTN1, UTRN, ANXA2, HTATSF1, LIN28B, ELAVL1, KRR1, NOL12, PHB1, AURKB, RPS15, COX4I1, BYSL, EIF5A, BUD31, RSRC1, CDC42, NUP214, ASCC3, FAF2, SBF1, DDX39A, LGMN, RPA1, VDAC1, PSMD1, MRPS9, SLC25A6, BASP1, TJP1, CAPZB, SRSF3, HNRNPD, NCEH1, STOML2, EFTUD2, SF3A2, NCBP1, RPS12, BCAS2, SRSF4, LETM1, PYCR1, RPS7, SLTM, HSPA4, CCT3, SLC25A12, EEF1A1, BAG2, CCNT1, H2BC17, RFC1, VAPB, NOC2L, TMED4, HSP90AB1, AIMP2, OSBPL8, IGF2BP3, VAMP3, NUP93, VPS13B, YME1L1, EIF6, MRPL23, PLRG1, RACK1, EIF3G, RPS19, GIT1, RELCH, SNTB2, CCDC124, NFKBIL1, LUZP1, FMR1, NAP1L1, HNRNPK, SNRPA, LENG8, RNF2, LARS1, TUBA1C, RPS29, PRPF31, RPS14, GATAD2A, RAB11B, MED19, DHX8, RPL28, ATAD3A, PSMC4, IMP4, PRRC2C, AFF4, RBM39, HEATR1, FLNA, SRP14, EEF1E1, SMARCD2, WDR46, CENPV, MAP3K6, DNAJC9, CCT4, LRRFIP1, RBM8A, COPB2, LLPH, BCLAF1, FAU, ATAD3B, RFC3, GIT2, MRPS31, DOCK7, SMU1, NOP14, FTSJ3, PABPC4, ACTB, TXN, EIF4G1, GATAD2B, EXOSC10, CHD1, PUM3, RPN2, NSA2, SPOUT1, QARS1, SF1, EEF2, STRAP, UQCRH, UTP18, SF3B1, NDUFA12, SLC25A5, CPSF1, ACTC1, RBM28, PPFIBP1, GFPT1, UPF1, DNAJA3, RPS15A, RAB1A, DOCK10, SF3B3, GAR1, VCP, PPIE, CCDC86, SRPRA, G3BP1, SPATS2, EIF3K, RRS1, SF3A3, RPL10A, OPA1, H3C1, EIF3F, AQR, PGK1, FASN, EIF3M, PSMD6, MSN, PDIA6, ACACA, RPL10, RNPS1, PSMA2, PCBP1, GCN1, TUBA1B, LIN7C, NDUFS1, NDUFA5, PSMA1, MYEF2, BPTF, TMEM109, ZC3H14, PTGES3, ELOB, WDR36, EIF4B, H2AC4, PPIB, GNL3, RAD50, YWHAZ, CEP43, PKM, TSPYL5, ARHGEF7, LOC102724159, WDR75, NOP53, OCIAD1, RAB10, PSMC6, DNTTIP2, MAP1B, STAU1, RPS17, PAXBP1, TOMM6, DCTN2, XAB2, PRAF2, DDX5, SSBP1, YTHDC1, RRBP1, PHB2, RPL39, CCAR2, RPL24, SLC4A7, TRA2B, GLG1, TMEM205, SMARCB1, UBA52, MDN1, KRT1, CALM1, FARSB, C11orf98, POLDIP3, HNRNPAB, SNRPE, EIF1AX, NHP2, RPLP0, RPS10, PRPF4, NOP56, EMC8, XPO1, SSR3, TUBB4A, CTNNA1, NIP7, CEBPZ, PSMD2, RPS27A, HNRNPC, SRRT, LYAR, MCM4, EEF1D, RCL1, WDR33, RFC4, ACTN4, DDX46, FIP1L1, SEC11A, ATP5PD, UQCRFS1, PSMD14, KANK2, PSMD4, HNRNPM, LUC7L3, RAB21, DNAJA1, PSMC5, FKBP8, SLC25A24, DYNC1LI1, SF3B6, HDAC1, HLA-B, DDX41, PSMB6, RPL7A, AP3S1, FXR1, NCDN, RPS13, PNN, LRPPRC, AKAP8L, KPNA6, SFPQ, CFL1, PRMT1, HSPB1, C19orf53, VPS35, EZR, NOC3L, USP39, BUD13, RHOA, PRKDC, SRSF10, RCN1, RPL27, PDCD11, TPP2, COG3, RAP1B, CHTOP, TACC1, CTAG1A, HSPA5, SNRNP40, EPHA2, MRPS5, ARL6IP4, CDK12, NUCLEOLIN, SSB, THOC1, CSNK2B, UTP3, STT3B, ESYT1, SRP68, ILF2, RPL13A, SNU13, CAPRIN1, ATG16L1, KIF5B, RPN1, CLTC, MBD2, SRP9, RPL31, SEC22B, SNRPD1, TAF4, HNRNPA2B1, PSMD5, RBM22, NUP62, RPL4, RBIS, CD44, MRPS23, CYB5R3, ZCCHC8, MTHFD1, HNRNPU, PRPF19, TFRC, GTPBP4, RSL1D1, AKAP17A, ZFR, RPL30, UPF3B, EPRS1, N4BP2, EIF3I, RPS3, KHDRBS1, PSMB2, S100A10, STAU2, TDRD12, CHD4, YBX3, CCAR1, SMC2, UPF2, MACROH2A1, MRPL14, CCT6A, TSSC4, MAP4K4, NUP153, SETX, AAR2, CSNK2A1, CSNK1A1, MPHOSPH8, TMA16, DERA, TOMM22, PHF6, CTNND1, RPS5, SRSF1, EMG1, MLEC, WDR91, STT3A, TPR, HNRNPA3, TRIM56, ELOC, NONO, PRPF6

Column: 41598_2024_83337_MOESM3_ESM.xlsx-SamplesReportforPunitSaraonDece-Unnamed_5
Genes (1653): SNRPF, KRT84, HACD2, GEMIN4, AAR2, SNRPB2, RPS2, STAU2, DDX18, MARS1, MCAM, XRCC6, EMC8, SPEN, POLDIP3, LUZP1, NUP155, CDC73, GLB1, TARDBP, FLNC, LOC102724159, ATP5MK, NHP2, TFAM, NLE1, COPB2, PHF3, ITPR3, SENP3, ARL6IP4, BOLA2, MVP, RPL10A, FBL, BMS1, ZNF318, RPL18A, RPF1, HNRNPUL1, CEP170, HMMR, MTSS2, SCFD1, ALDH16A1, MMGT1, YWHAQ, TBCA, TJP1, DBT, RAC1, URB1, MTHFD1L, FBXO11, DEK, MUC13, NOP14, EIF5A, RPL36, RCC2, TARBP1, PNPLA6, CEBPB, ACTN4, EIF3K, RPS24, SF3B5, STOM, RPL18, TLN1, RPL9, DDX51, RPS3A, PSMC5, HNRNPF, RPL3, ANXA2, GRN, FIP1L1, RPL22L1, NDUFA2, NDUFB1, SUGP1, CFAP20, SLC25A5, NAPA, BNIP3, PPP1R9B, MOV10, MCM7, HNRNPK, H4C1, RANBP2, RCN2, PSIP1, NOP53, RBM10, KLHL7, DSG1, TMSB10, NXF2, VKORC1L1, OFD1, KRT5, LRRC47, CPNE8, PDIA6, AIMP1, RPS15, AFF4, DUS4L-BCAP29, FRA10AC1, LIMCH1, UFL1, TBL2, NOP9, RAB34, DDX39A, ASNS, SPOUT1, KIFC3, MYEF2, UTP18, CFL1, CINP, NDUFAB1, ERMP1, PSMC4, PPP1R12A, TAF8, CSPP1, EMD, CWC15, TUBA1C, ADRM1, SUGP2, PPIL2, MAGEB2, RPS10, SUPT16H, NOC3L, UBR4, SDHB, DDX3X, RBM5, NOC4L, RPS7, CRYBG1, SLC16A1, DCP1A, UQCRFS1, CBX8, CHD4, DDX1, SPCS3, YWHAZ, ECHS1, SEC22B, RPN2, SCARB1, IFI16, G3BP2, AKAP9, RPL7A, DBN1, RBM17, EIF3F, PLEC, EEF1B2, PCNT, KRT17, KRT8, RPS18, KRT77, HNRNPU, DSP, IFRD1, IGF2BP1, PSMA4, NSRP1, UTP14A, MACF1, PSMA5, NPM3, PAXBP1, TUBB, B4GALT1, LACTB, AKAP17A, CCT6A, SLC30A1, TSPYL5, LRRCC1, MYH9, CDK12, KIAA2013, CES1, CRYBG3, GCLM, DCAF13, HSPE1-MOB4, AFG3L2, ATP5PF, TAF2, BRD7, SNRNP27, AVEN, SAFB2, CORO1C, ACACA, COPB1, HSP90AB1, PGAM5, PSMB3, PDIA3, BOP1, HMGA1, JUP, SDHD, RPS5, PRKACB, MLEC, PSMD5, COX4I1, ARPC1B, SON, XRCC5, MRPL41, DDX24, PSMD2, CASP8AP2, FRG1, CEP95, USP7, HAUS6, NOMO1, SRRM1, DLAT, TMED7-TICAM2, LSM12, NONO, CTAG1A, ZNF655, MAGOHB, LGALS1, SRSF6, MISP, VDAC1, EIF3G, TFIP11, NOC2L, HSPA5, HNRNPUL2, ATAD3B, SIPA1L3, EIF3A, TMED3, MTARC1, DHX38, TMTC3, CLK2, EBP, SNRNP200, ARCN1, NDUFS8, BUD31, MATR3, MAGT1, SETX, SLC25A3, RPS6, COX6B1, CDC40, KARS1, ATP5MJ, PPIE, THOC2, RPS13, CLTA, KRT78, GMEB2, CD44, HMGB1, ERH, VAMP8, REXO4, RTCB, CALM3, AHNAK, CLK4, NOP10, RBBP6, FLG2, CCT7, LDHA, NUP88, EIF1AY, TUBB4B, NPM1, RPL21, RPLP2, RBM14, MRPL14, CCT2, SUN1, TXN, SF3A2, ZNF827, COIL, DDX54, EWSR1, TMED5, SNRPD2, RPS12, PPIA, SNW1, MYL12A, MRPS35, SART1, KIAA1217, SRSF9, BPTF, SLC4A7, TM9SF4, TUBB4A, KPNB1, CHERP, EMC10, SFSWAP, EIF3B, EIF4A1, RPS15A, KRT15, SSR1, MCU, CDKN2A, COLGALT1, EIF2S3, SHMT1, SLC12A4, TOMM6, HMOX2, FCF1, PRNP, HERC2, CHD1, STRN, SYNM, MRPS9, ZMYM4, NOP16, ZC3HAV1, HAUS1, MAP2K3, NDUFB6, RAB35, WTAP, CBX5, VIRMA, MLF2, VCP, BTBD9, PRPF6, HK1, TOMM40, PPP2R1A, PNN, RPL27, RIOK1, FLOT2, SNIP1, RSL1D1, CKAP4, PCBP1, DARS1, RPL5, YTHDC1, RPS28, HSPA1B, HSPA8, CLIC1, EDC4, SRPK2, KLC1, TCP1, NDUFA8, LEMD2, FUS, KRT7, PIGS, ATP5PO, FBXO45, CENPV, SEC11A, PREB, ACP1, PLK1, TRIP13, IMMT, CACYBP, PSMB5, POLR1F, NDUFA9, HSPD1, CCDC9, UQCRC1, NCOA5, TXNRD1, TMEM43, RPL14, CD2BP2, MYH10, BRIX1, TUBA4A, ABLIM1, CDK9, PSMC1, MED19, HNRNPH2, HPX, PSMB2, MRTO4, RAB21, KPRP, NOL7, TMED4, GNE, CCT3, G6PD, CNDP2, THOC7, PDCD11, WDR83, KRT81, ESS2, LMNA, U2SURP, ACIN1, GRWD1, RNPC3, TEX10, RPL13, ACAD9, POLR2B, ING2, RPL27A, SOAT1, ARHGEF1, CGN, SMC1A, TMX1, TPGS1, TRIP12, FAM162A, TUBB8, EIF1, MRPS27, CCNL1, AP3B1, DRG1, PRKACA, EFTUD2, NOL12, FAM193A, CALU, HRNR, MSH2, OSBPL8, GOLGA3, EIF6, NEK7, NUP62, GART, DNAJC13, PSMD12, SEC61B, ZC3H13, LUC7L3, RRP1B, GPATCH8, PPIG, MRGBP, DHX37, PPIL4, RPL15, S100A16, ABLIM3, AP3D1, AP2M1, RAN, YTHDF2, FOCAD, DHX9, EIF4B, USP9X, LUC7L2, ATP2B1, SBF1, KRT6A, PHGDH, TMCO1, MBOAT7, EDF1, SRP9, VAPA, RPF2, PRKAR1A, TOR4A, AP1M1, NQO1, EBNA1BP2, KIAA1328, SLC35B2, RPS29, PTBP1, KRT18, CCDC9B, SDHA, LIMA1, RBM22, EPRS1, RPL7, DDX41, XPNPEP3, TMED9, RPL30, SF3B6, HNRNPH1, RRP12, DNAJB6, RAB10, PKM, DLG5, CWC25, PPAN, ARL6IP5, CAMK2G, SF3B2, C11orf98, ATXN2L, PRMT1, LARS1, ABCC1, CCT5, ATP1B3, GATAD2A, AATF, PARK7, CCT8, PCBP2, BIRC6, CEBPZ, DDX27, FXR2, RPS4Y1, ADPGK, FKBP4, TMED1, ATAD1, DDX21, SLC25A24, CWF19L2, EMC7, CAPZB, CCNT1, SLC2A1, IMP4, TSC1, TACC3, MANF, PARP1, PSMB9, RBM25, RRBP1, DDX46, SNRPA1, TASOR, CD81, GNG12, SUB1, C1QBP, ZMYM1, MAOA, CLPX, CENPE, CSRP1, UNC45A, GNAI2, PTMS, ATRX, C2CD3, TAF3, SLC44A1, KANK2, SF3B3, NES, PLRG1, CETN2, PKP4, MRPL15, RPSA, SYF2, CSNK1A1, RAB2A, MAGEA4, NDUFS2, TRIOBP, NCOR1, ITPRID2, SCAMP3, USP36, PRPF8, RPS19BP1, RBM8A, TECR, BAG3, SMU1, RFC1, AIRIM, PSMA1, SNRPD1, CCDC77, NDUFB7, SMARCA5, MSN, DHX15, WDTC1, HDLBP, BAG2, MYOF, GCFC2, SNRPB, ACTR1A, ATP5MF, HAUS4, WDR43, FARSA, POM121C, CTTN, CCDC14, AKAP13, VPS35, PDLIM7, RPL23A, SCAF1, RBM15, ADNP, TMEM41A, GTPBP4, N4BP2, FLOT1, DIDO1, YME1L1, ZCCHC3, RPL4, SPATS2, PSMB8, TCF25, RNF2, NT5E, PGK1, CSE1L, HKDC1, ATP1B1, PARP12, PRR11, CEP72, H3C1, PSMD4, ALDH3A2, PHF6, ELOA, SNRNP70, PSMA2, MCM4, COX7C, ARHGDIA, RBM19, EPHX1, BCLAF3, PPP1CC, ACTR2, DDX5, TRAP1, WRAP73, NCAPD3, RBM12B, GOLM1, AFG2A, NDUFB10, RPL22, SAFB, OCIAD1, FASN, RPL12, NOP56, NDUFS1, NDUFB3, ACTN1, FARSB, MYO1B, NOP2, RRP1, KRT16, RAB18, RPL32, TMOD3, ATXN2, PDCD6, PGRMC2, SACK1B, MYH14, TTC14, TRA2B, UBE2NL, ATP5F1A, NCSTN, TUBB3, PCMT1, RPS27L, CAVIN2, AQR, ENO1, IRAK1, CPS1, ERGIC1, YJU2, IMP3, PHB1, H2AZ1, RCL1, TUBB2B, MCM3, GAR1, ARPC2, LMAN2, NDUFA7, THOC6, GOT2, FAM120A, MCM5, TUBB6, PTPN23, PPIL1, RELCH, HSD17B4, CD59, SNRNP48, GAN, SMARCD2, PRRC2A, STT3B, NGDN, MRPL47, PUF60, DDX56, PPHLN1, ENY2, PSMD6, DNAH9, UTP3, CAPZA1, NUP205, ZNF639, PTCD3, ASCC3, GBF1, GPATCH4, AKAP8, GOLGA2, CCAR2, UBE3A, EIF3C, SERPINH1, TCOF1, NSA2, UTP4, PRPF38A, ARF3, SNRNP40, SDF2, NOS1AP, ZNRD2, SMARCC2, GIT2, YJU2B, MTA3, EMC4, SLU7, PRRC2C, BRCA2, RPS26, ATP5F1B, CTSA, RTRAF, VAMP7, HP, MBD2, USP10, ABCF1, PSMD13, CISD1, ATP5F1C, SYNPO, LRPPRC, LMAN1, TJP2, PTPN1, HMGA2, TRIM4, XXYLT1, CSNK1D, ACTC1, CCDC12, CAVIN3, NDUFB2, EIF3D, HSP90AA1, ZC3H14, SRP14, TAF10, MT-ATP8, RPL23, USP24, KIAA0753, VDAC3, DHX36, RAP1B, CLTC, RPS14, RPL29, SEC63, ZNF326, FN1, NCBP2, UGDH, NDUFA12, CBR1, IARS1, MYO18A, DYNC1LI1, ELOC, DNAJB11, YBX2, DDOST, NPHP4, SQSTM1, CAD, TUBG1, ARHGEF40, CANX, TMEM209, AURKAIP1, KPNA1, NDUFB9, TBL3, KRT1, CYC1, ABCC3, GPX8, PRKAR2A, BSG, SCARB2, MDC1, GNL2, COPA, DPYSL2, SVIL, NSF, CHP1, CLK3, TMEM205, SBNO2, DDX50, RBM39, PRPF38B, EIF3M, KCMF1, ISY1, THOC1, NOL10, KRI1, GNB1, RAB14, DNAJA1, NDUFS6, FLII, SNU13, CEP20, PTRH2, CRNKL1, KRT19, NUP153, ENDOD1, IQGAP1, MT-CO2, HSPB1, RPS19, THOC3, MYO1C, NOLC1, TPR, STT3A, PRDX1, FIS1, RUVBL1, CPSF2, LZTS2, RPS21, EZR, NUP133, SACK1H, DOCK7, PSMC3, RPS20, VPS29, RPL17, PRKDC, MYO5A, KHDRBS1, CDC5L, SLC27A4, PDHB, UBE2I, GSN, CEP290, IARS2, THAP11, MTA2, NSUN5, DDX20, CERS2, NMNAT1, MOGS, KIF11, NAP1L1, KTN1, BTBD10, UQCRH, RUFY1, CDK5RAP2, EEF1A1, DDX52, SAMM50, TCERG1, SLC25A13, TXLNA, SPTBN1, PGRMC1, UTP6, SF3B1, RPS25, YLPM1, SAP18, NOL6, SEC16A, RBMXL1, BUD13, RSBN1L, EXOSC10, COMTD1, ITGA3, OPA1, DDX47, ATP5F1D, ABCF2, NCOA4, CHCHD6, PDS5B, HNRNPA1, RPS16, NUP93, SYNJ2BP-COX16, PUM3, INA, KRT2, YIPF4, HSPA9, PRP4K, HACD3, BPNT2, LYAR, ATP5IF1, MRPS12, MRPL11, FRMD5, UQCRQ, NPAT, PIGT, TMED2, GLUL, JAGN1, PRMT5, PABPC1, DPM1, FAU, NSD2, PHC1, SLC25A18, SDCBP, MAP1A, RPS11, PSMD11, MKI67, SRSF3, AP3S1, KRT10, NNT, CAV1, IMPDH1, ZBTB2, ZNF593, OXSM, POR, MARF1, CISD2, PIGBOS1, XAB2, SSRP1, UBAP2L, PLBD2, RDH11, RICTOR, HMOX1, NOL11, NUP214, WDR75, RER1, CYB5R1, RRP9, CBX3, ZCCHC17, ITPR1, DNAJA3, SYNCRIP, SACM1L, SPICE1, CIRSR, SELENOI, NDUFA5, CHCHD3, ESYT2, MGST1, DNAJA2, ANXA1, WDR77, NUP35, XRN2, FLNA, IGF2BP3, SERBP1, COX20, STAG3, SCD, TSR1, SURF4, ACTBL2, TASOR2, TOMM22, AIMP2, RPL36A, SLC3A2, PSMA6, MRPL16, SGPL1, EED, PSMB6, PSMB7, TRIM28, FSAF1, GALNT2, EPB41L5, TFRC, DDX17, EXOSC6, IK, NKRF, SFXN1, H2AC21, RPS27, RPL37, PCF11, PIBF1, PPIB, GTF2E2, ABCD3, SLC25A4, ZNF638, EMC1, EEF2, SPTAN1, SEC62, H2BC17, LARP1, CNP, TUBA1B, PAICS, RACK1, CHD8, HNRNPD, DCTN1, LMNB1, DDB1, ACSL3, DNAJC7, SFXN3, CYB5R3, MT-CO1, TTLL5, COX7A2, ATP5PD, H1-2, FXR1, TOP3B, ACBD5, SREK1IP1, HEATR1, RPLP0, ACTR3, BUB3, NUFIP2, RBBP4, QPCTL, RPS27A, ZC3H11A, HSPE1, NDUFS3, PSMD1, MTCH2, GDI2, RALA, PSMD14, DHX30, RPS23, ATAD3A, IDH3B, NUP210, NRDE2, SNRPD3, LRRFIP1, FTSJ3, LDHB, UTP20, CCAR1, MTHFD2, TMPO, RBM28, SDF2L1, PHF5A, PCNA, PBRM1, MFF, TIMMDC1, COL1A1, PEX11B, NOL8, THEM6, SRSF7, KRT14, EDEM3, POLR2A, KIF2A, DNAJC11, COX5A, PTRH1, EEF1A2, RPL31, SIN3A, TFB2M, TUBGCP3, TNIP1, ERBIN, COPE, SLC25A1, RABL6, MSH6, RBM4, RAB1A, PHB2, MKRN2, CACTIN, HM13, SPECC1, FAM133B, EXPH5, SLC4A10, SEC61A1, DDX23, NCBP1, NCLN, NIFK, IGF2R, C1orf226, GNL3L, RPL28, MAP4, LAMP1, ELAVL1, HSD17B10, H1-5, CTNNA1, RSL24D1, NDUFA13, RHOC, TAGLN2, CWF19L1, FHL1, KIF7, FAF2, PPP1R12C, LENG1, RAI14, NFAT5, RPL7L1, PPP1CB, RPL24, NOL9, PHLDB2, GIGYF2, TMED10, ATF6, SRSF11, GARS1, ATP1A1, RAB1B, MTX2, HJURP, EIF2AK2, S100P, ATP2A2, MIF, USP42, SNX27, ACTB, CTNND1, DYNC1H1, RPL39, PSMD8, WDR12, MTMR1, GPAA1, DHX40, GAPDH, ITPR2, TAF9B, PLG, KPNA4, COX5B, SRRM2, HBA2, NUDCD1, SMCHD1, AKR1B1, AURKB, RSRC1, RPL19, MPHOSPH8, TPM3, HNRNPC, AKAP11, SAP30BP, EIF4A3, ARHGEF7, OAT, NDUFA6, GTF3C1, RMDN3, BAIAP2L1, TMA16, GRAMD1B, KLF16, FKBP11, NOP58, ARPC3, ZMPSTE24, UPF3B, BYSL, ALYREF, RPL37A, CCT4, PTPN14, PSMC6, ITGB1, PCID2, DYNLL1, RPL10, ESF1, OXA1L, MDN1, RALY, KIDINS220, RCN1, PLGRKT, ASPH, NEURL4, XPO1, TFPI2, PNO1, NDUFV2, C3, THOC5, RNPS1, AMY1A, ALB, LMNB2, IGLL5, CSNK2A2, SF3A3, H2AC4, UBL5, EEF1G, MRPS34, SSR4, SLC25A11, ATP5ME, RPS4X, MPHOSPH10, LLPH, FYTTD1, DSTN, EPPK1, WDR74, KCTD20, NR0B1, TRIM56, IDH3G, EIF5B, FECH, LBR, RAB7A, HMGXB4, NDUFV1, PSMB4, EIF3L, MYL6, AFG2B, SLC25A6, MTHFD1, ABCG2, TARS1, DNTTIP2, TKT, SLC25A12, RFC5, KRT31, WDR36, CEP131, GNB2, RPL11, RPGRIP1L, UCK2, PSMA7, MBD3, DHX8, COX7A2L, ARGLU1, CCP110, PRPF19, MAP7D1, CAV2, SLC16A3, BCAS2, SLC39A7, TM9SF2, PES1, CCDC124, RRS1, LGMN, GJC1, RRP15, CAVIN1, SLTM, CNOT12, PCM1, QARS1, PELP1, ADGRE5, H1-10, EIF3E, UPF1, PCMTD1, CAPRIN1, RUVBL2, H1-4, CUX1, RP9, H1-0, DDX55, AHDC1, MAP1B, STRN3, NUMA1, URB2, TOR1AIP1, PPP2R2A, TOMM70, CDK5, MAK16, CAAP1, CEP78, IMPDH2, ARHGEF2, ZC3H18, SMARCE1, MYBBP1A, DHX33, CWC22, NKAPD1, WDR46, DDX3Y, RBBP7, CACNA2D1, VIM, BCAP31, NTPCR, HNRNPA3, NEFL, PSMD7, SRPRB, GPATCH1, ARHGEF6, PKP3, GTF2I, SRSF10, TBC1D31, ATP5MG, NAMPT, CTPS1, ITGA5, SMC2, MPRIP, CPSF1, HDAC1, GUF1, LAS1L, DDX31, SF3B4, KRT9, NUCLEOLIN, MTREX, ABCB10, ASS1, COPG1, TIMM50, ALDOA, CDC42, S100A10, PHC2, PSMB1, ESYT1, MED4, RBMX2, ACADM, WDR3, OCIAD2, AHCTF1, ATG5, RPL34, PSMC2, VPS45, TUBGCP2, KIAA1671, SLC6A6, STOML2, NAT10, CEP120, SPATS2L, EDC3, DERA, NIP7, H2AB2, H2BC5, PA2G4, RPS8, H2AC1, CEP164, ILF3, DAD1, STXBP3, RPL8, DHX35, PABPC4, HNRNPL, FMNL3, PLOD3, LRRC59, FMR1, UTP11, TPI1, CEP97, TUFM, KIF5B, ELOVL1, GPHRB, CEP55, ADAR, PLA2G6, FAM3C, TRIM21, EEF1D, WDR33, CCDC61, DDRGK1, TRMT10C, RPL26, SLC1A5, DCTN2, FLNB, MRE11, SREK1, UQCRC2, RPS9, GNL3, KRT13, SMN2, MPDU1, SLC7A5, TOP2A, CEP43, PHKB, LENG8, UBA52, YBX1, PYCR1, BASP1, GATAD2B, DDX10, COX6C, ECT2, PRPF40A, PARN, NPC1, VGF, LMO7, SND1, SFPQ, NDUFC2, VDAC2, ARPC4-TTLL3, RPS3, RALYL, CASC3, SMARCC1, ERLIN1, CYCS, MACROH2A1, RPLP1, UQCRB, COXFA4, PLOD1, SORBS2, CHTOP, CDK11B, SNRPE, ANO6, CYB5B, RPL38, CARD19, NKAP, CTNNB1, PRDX6, ZBTB25, PYCR2, DKC1, RAB5C, AKR1C1, MFAP1, MIB1, SURF6, EMC2, RARS1, MTA1, GCN1, NVL, PSMD3, CCDC47, RPL6, RSRC2, NKTR, VAPB, NDUFA10, GIT1, HNRNPDL, CEP350, DHX34, RPN1, PFN1, EIF4G1, SSX2IP, AGK, RRP7A, LARP4, CALD1, PIGK, LORICRIN, UTP15, NDUFB8, KHSRP, SIPA1L1, STRAP, TOP1, NOM1, PEG10, EMC3, TMEM33, RPL13A, BCLAF1, RAD50, FUBP3, TRIM27, HLA-A, RPL35, PDE3B, MCM10, PRDX2, ATP5PB, EIF3H, SMC4, ATP13A1, SPCS2, TACC2, TLE3, HNRNPA2B1, SMC3, PPIL3, ACADVL, GFPT1, C4A, HIGD2A, ILF2, KRR1, EIF3I, BRD9, CHD3, MYCBP2, SF3A1, HDAC2, CDCP1, HSPH1, THRAP3, VTI1B, TOP2B, TAF15, RPL35A, EXD2, DHX16, CEP295, HNRNPM, B2M, PSMA3, NDUFS7, H1-3, C1orf35
